Paper: PMC6657050
Gene lists read by software from the paper's tables and supplementary files (Rummagene). Names were converted to human gene symbols, whatever the organism studied; row order is not kept.

Column: 12885_2019_5941_MOESM5_ESM.docx-0-Table_S2_Antibodies_used_in_the_cohort_of_patients
Caption: Detailed information and specificity of these antibodies were shown in Additional file **5**  Table S2. Antibodies used in the cohort of patients. (DOCX 16 kb)
Genes (5): ALDH1A3, CD24, CD44, ITGA6, PROCR
